Paper: PMC8003562
Source: Rummagene, which extracts columns of genes from supplementary tables. Genes are given as human symbols even where the study used another organism, and not in the table's order.

Column: plants-10-00584.nxml--Common_Name
Caption: 17% and 100%. The first 17 results have a binding probability of 100%. In **Table 13**  Main molecular targets of the phytochemical kaempferol obtained through the analysis in Swiss Target Prediction [102]NOX4AKR1B1XDHTYRFLT3CA2
Genes (6): AKR1B1, CA2, FLT3, NOX4, TYR, XDH
